Gene lists read by software from the paper's tables and supplementary files (Rummagene). Names were converted to human gene symbols, whatever the organism studied; row order is not kept.

Genes (65): CCL3, IL1B, CD70, CXCL1, IL1R1, TNFSF10, CXCL9, IL1R2, CXCL14, IL1RAP, GDF11, IL12B, CCL25, IL7R, TNFSF12, IL17RE, CCL17, CD40LG, CSF1, TNFSF13, EBI3, CCL5, FLT3LG, XCL1, TGFB3, CX3CL1, IL18, CXCL10, CXCL8, CXCL11, TNFSF9, CCL14, TNFSF14, LTA, TNFSF13B, CXCL12, BMP8A, TNFSF11, BMP7, CCL13, SPP1, CCL28, CCL4, CCL22, IL15, CCL2, IL6R, IL34, CCL21, IL1RN, CCL18, CXCL13, XCL2, CXCL16, IL23A, IL33, IL6ST, CXCL3, IL4R, TNF, CCL20, CCL1, CCL19, CXCL6, IL15RA
Column: 41586_2024_7944_MOESM7_ESM.xlsx-3f_anova_cosine_sim-Gene; 41586_2024_7944_MOESM13_ESM.xlsx-4c-Gene

Genes (842): RAB13, LRRN3, EVPL, TST, KRT7, ADAM23, ALDH3B2, OASL, TRIM31, WNT5B, RASGEF1B, CSF1, NFU1, ITGAM, RAB11FIP4, PDE4DIP, SAMD10, SMPD2, APOBR, TUBB2A, MYLIP, NDRG4, BIK, SECTM1, CDKN1C, COL9A2, SMIM22, GNG8, HAPLN3, SPRR2E, SCD5, SPTBN2, PTPN13, GIMAP5, ZNF683, SERPINB3, ABHD17C, FCGBP, COL22A1, FOXP3, SPINK5, DES, FRMD4A, EMID1, MUC16, TFEB, FABP6, TSPAN17, PLXNC1, MAP4K3, BAALC, ESRP1, CHI3L1, NIBAN3, WNT5A, IRF4, HCK, KRT77, MYOF, CASP14, GPX2, GZMB, ADGRG5, NCF2, WWC1, PRR5, FES, IL13RA1, ZNF202, SLC9A1, APOC2, SPRR1B, NPPA, PRKCD, SLCO3A1, DUSP5, SEMA4A, TBC1D4, CST7, INSM1, RAB30, XCR1, YPEL2, MNDA, DEFB4B, EMP2, CCL1, CDC50B, MBP, PCED1B, TMEM184A, ALDH4A1, PTPRU, CAMK2N1, MATK, NPB, BACE2, PSCA, MUC1, ADARB1, MAL2, CKM, IRF5, MAP3K6, SOAT1, SLC9A7, FAM25A, ZCCHC12, FBXO6, TNNT1, ZNF516, IFFO2, CREB3L2, DHRS1, KRT75, RDH12, CST4, HERC6, SCGB1D1, NAAA, ZNG1E, PIGR, ASPRV1, CD72, RBM47, LLGL2, ITGB8, CALHM6, MEAK7, TNFSF12, PPP1R12B, LAMB3, SCNN1A, CXCL13, TMEM176A, RAB7B, VASH1, CCL3, SLC27A1, LTBR, SPRR3, BATF, GAST, UPK1B, EVA1B, DAPP1, TRANK1, GNLY, USP18, KRT33B, DUOX1, KRTDAP, BTN2A2, TGFB3, FMO1, GFER, TNFRSF4, MYO1E, CKAP4, PDPN, MACROH2A2, ANKRD35, FCGR2A, SERPINB13, CSN2, DEFB1, GNA12, MLKL, CXCL9, PSORS1C2, ATG9B, SQLE, GADD45G, TNFRSF18, TESC, ANTXR2, KLF5, IL15, ERO1B, KRT4, ANXA3, SGPP2, CLDN7, MBD3L2B, PDE3B, TUSC1, TLR10, MYO6, KRT16, SPINK7, SSH1, PON2, BAG3, ZNF821, FBXO44, PALD1, CLDN4, TET2, APOA1, TRIP10, NEBL, RASSF3, CLDN1, MVK, RAMP1, TNFRSF13C, SARDH, SYTL2, ADAMDEC1, MALL, LDAF1, RAB9A, CXCL17, PWP2, TC2N, FAM43A, FLT3, TCL1A, MICAL3, NR2F6, PROM2, TNNT3, CD55, DPAGT1, CHST15, UNC13B, SCML1, PLA2G2F, SLC12A2, LY86, FAAH2, LCE2C, CD22, RNASE7, KLRB1, RASGRP3, SIRPA, SYNJ2, ITGB7, ADAT2, ENTPD1, MAPK15, EPHX3, TMEM156, PTPRJ, PRF1, BLK, GPR87, BATF3, SCPEP1, LGALS7B, BLNK, GGT5, CXCL11, CEP170B, CD86, FEZF2, FCRL3, OAS3, ALOX12B, ITPK1, ST14, FLG2, S100P, TIGIT, YIPF6, S100A2, KLK10, PFKFB3, CDH11, CCL27, HES2, CCL4, ENO3, MAMDC4, NUAK2, ZBTB24, TSPAN1, CD70, EGFLAM, NTNG2, BNIPL, NIBAN2, SERPINB4, TMEM273, DEFB4A, ARRB1, IL12B, RARG, CRABP2, RAB31, NHSL3, ARHGAP22, IL18BP, HERC5, GPR183, SLC16A9, ACSS2, CLEC7A, OSMR, SMCO4, SC5D, HES6, LY6G6C, SRC, GTF2IRD1, SYNPO, XCL1, H3Y1, METRNL, HLA-DOB, SORD, LRRC15, FAS, RAB3D, LCE2A, TGM1, RHCG, APOBEC3D, NCF4, EYA1, NIPAL2, GGT6, SNX9, MCTP2, ADGRB1, MT4, ERBB3, PRM2, LSR, DMKN, BHLHE40, FGD2, KRT78, POU2AF1, TNNT2, ST6GALNAC4, IL2RB, PLOD3, MMP14, RPTN, PRRX1, PCBP4, CST6, CSRP2, PLCL2, CLCC1, SBSN, LYN, LYPD3, LTA, CITED1, SLPI, SUOX, ACOT9, LCE1A, AK1, CSH2, SLAMF8, MARCHF1, TACSTD2, EPS8L2, SDC1, LRSAM1, PKIG, UBOX5, SCGB2A1, DPEP2, SORT1, A2ML1, KRT31, LRIG1, SPINT1, ANKRD6, PHLDA1, APOC3, ZNF593, PEAK1, PLA2G2A, SNX18, CEACAM6, CCK, CCR6, BCL2A1, CALCA, SEMA4C, FMNL2, SCGB1A1, POF1B, CA4, ANPEP, CARD18, ETV3, TUBB2B, ELL2, RAB29, AZGP1, TNNC1, PLAAT3, G0S2, CST1, P2RY10, CCL7, ALS2CL, IL1RN, CPM, PHAF1, VNN2, DSC2, SH2D3A, LCE1C, ANK3, PPP1R13L, LYSMD2, IL3RA, BTN3A3, KRT2, ST3GAL1, EFS, SACK1G, ERRFI1, KRT81, PYY, CSF2RB, F3, FDCSP, IER5L, IGSF9, TMEM45A, NABP1, PKP2, CYP26A1, CFB, CSF2RA, GAL, MMP12, ANKMY1, NNAT, TMEM268, ANXA4, IGFL1, DUSP4, KRT23, CST2, FCRL5, RAPGEFL1, CNFN, TNFRSF9, TNNC2, IL4I1, LAG3, LCN2, TRIM21, SLC2A6, CYRIA, MYH14, SP140, MAP1LC3A, TCTN3, SNCG, KRT6A, PRG3, TMEM40, CRYBG1, IL36RN, SNX22, PHACTR1, CCDC106, MIMS2, RUFY4, PRR9, KIF13A, ESPN, SERPINE2, PRAG1, ZNF750, CYSRT1, GABRP, CDRT4, PTK2, INPP5F, SLC39A11, MYO5B, SFTPA2, EPS8L1, BICDL2, MMP7, NECTIN4, AHR, TRABD2A, RUNX3, IRAK3, ICA1, MYL1, GNB4, DOK1, TVP23A, PCNX2, KCTD17, ANGPT2, OLFM4, MUCL1, KLK11, MREG, UAP1L1, MYBPC1, PLSCR3, MTCL2, CCDC9B, ITGA3, KLK8, MYH3, CADM1, MT1G, PNMA3, DAG1, ERBB2, LY6D, PAX5, FKBP11, SCGB2A2, TPPP3, MGAT3, SPIB, TPD52, PDE4B, CH25H, PLBD2, GBP5, AIRE, CDC42BPB, TRIM16, C17orf58, ASCL1, IFIT5, SDC4, TNFSF13B, LACTB, LCE1E, CALB1, PXMP4, CDSN, SFTPA1, NAV2, GATM, CRCT1, BSPRY, BANK1, TFPI2, COX6B2, ZNF385A, HOPX, SDR16C5, STEAP3, ELF3, NPPB, KLRK1, LYPD2, PTPN3, STAMBPL1, C6orf15, LPIN3, AFDN, NIBAN1, PREX1, TUBB6, DLK1, ACTN2, EBI3, APOBEC3F, CD58, CCL4L2, IVL, HELB, ZC3H12A, S100A7, CIMIP1, LIMK1, CLDN3, TCEAL7, ALOX5, POU2F2, ENPP4, RAB25, FABP7, IL17RC, TTR, MYCL, LCE2B, GPR157, SLC39A2, CXCL10, NFKBIZ, RHOV, SERTAD1, PPL, CDKN2B, PLD4, SAMSN1, SPATA20, PCBD1, VAV2, TSPAN13, GIMAP8, MT3, MIA, SULT2B1, SEL1L3, SPRR2A, DHRS13, IZUMO4, GPRC5A, ADAM8, ADGRG2, KRT6B, ACTC1, KRT80, TMPRSS4, FAM114A1, SPRR2D, AKR1B10, EPB41L3, PDLIM4, C19orf33, SPON2, TMEM154, ABCB10, POLL, UXS1, MYBPC2, RETSAT, STAP2, EPHA2, TLCD1, IL6R, SPINDOC, LAT2, FAM3C, KEL, CES1, LGI2, TRPM4, MYL11, CNR2, MSC, ASPG, SCEL, CXCL16, PYDC1, CLIC2, SLAMF7, LTBP1, TP73, PICK1, NEIL2, PTGES, CMPK2, TNNI1, GBP1, GPRIN3, FCRLA, ACSL1, RARA, CD19, ST3GAL3, VPREB3, CYP4B1, PAM, PGLYRP4, FLNC, LCE1B, SAA2, CXCL1, PRSS2, KHDC1L, DLX5, COXFA4L3, PUS3, LRRK1, PRH1, KLK6, CILP, MSMO1, SMPDL3A, NEK6, TTC39B, VAV3, PDZK1IP1, MYL4, DCD, HES1, CAPN12, P2RX4, RTKN, SPINK9, MUC15, CBLB, CKB, CPA5, KRT79, TCHH, GHDC, KRT36, DGAT2, PSAPL1, IKZF4, LRATD1, MUC4, NFATC2, COMMD10, FLG, MAPK11, IDH1, ZBTB7B, HIVEP1, OPN3, CEBPA, CTSW, STATH, EHD4, PRSS27, KRT18, LAMA3, JAG1, CLIP2, MARCO, SLC31A2, RSAD2, KRT25, RGS3, THEM4, CXCL6, TMEM150C, INAVA, PADI2, RRAD, LILRA4, KRT13, MCOLN2, HMBS, DEFA5, SCARA3, MAP3K1, EEF2K, WFDC2, SERPINB2, SPINK6, KLK7, RHBDF2, KLHL22, RRAS, RBP1, SLC7A7, TNFSF13, COPS7A, MLN, RARRES2, CPAMD8, DERL3, WFDC12, CYB561, MAN1C1, ZC3H12D, NECAB3, SERPINB7, ADAM28, LILRB4, NCCRP1, LAMC2, MYL5, AGAP3, SPRR2G, ICOSLG, TMEM87B, ERO1A, PGAP3, PKP3, EPHA4, AKTIP, LAD1, HVCN1, LDLRAP1, LCE3D, CALML5, ADCY3, PIK3AP1, NR4A2, SLURP2, LAYN, PDGFRA, ADTRP, SHTN1, EXD3, PARM1, CTLA4, MYH7, CDKN2A, NECTIN1, SERPINA1, CITED4, FOXO1, APOA4, GSAP, HAVCR2, PMEPA1, GRHL1, VANGL2, CASP1, ATP12A, WLS, ARHGEF28, MAB21L4, ABI3, SST, TNFRSF12A, SGSH, DSC3, ACTA1, ALPK2, NR1D2, TMEM54, RNF19B, GZMK, CCRL2, IL1R1, GBP4, FGFR3, FCER2, GABRA5, GALNT10, MEIS2, LYL1, MEF2C, VSTM2L, PTGIR, ROBO1, APOL4, KRT9, DNM1, ALDH3A2, DAPL1, SLC34A2
Column: 41586_2024_7944_MOESM9_ESM.xlsx-5f-Unnamed_0

Genes (107): CD59, KRT16, SAT1, KRT18, CXCL1, C5orf46, LCN2, IL1RN, KRT2, PYCARD, S100A10, F3, KRT19, SBSN, NIBAN2, PSCA, S100P, DSG1, MUC4, S100A4, SPRR1B, SERPINB6, SDR9C7, LYPD2, SFN, CRABP2, SLC39A2, PLA2G2F, CD24, SLC60A1, LGALS7B, PLAC8, ID1, TMSB10, RBP1, WFDC2, CEACAM5, ZNF385A, SLPI, CHI3L2, ANXA1, SERPINB4, MAL, SPRR1A, S100A8, CXCL17, CALML5, MUC20, RDH12, ANXA2, CFB, MUC16, NDRG2, CRIP1, CCL27, ALDH3B2, COXFA4L3, CYP26A1, SAA2, S100A2, GGCT, SERPINB3, KRT8, KLK8, CEACAM6, KRT10, TM4SF1, PKP3, SMIM22, S100A13, UPK3BL1, NUPR1, PDCD4, FAM25A, CASP14, DSC3, CTSV, GPR15LG, KRT31, DMKN, TSPAN1, CARHSP1, BTG1, S100A6, FABP5, PYDC1, MAL2, KRT79, UPK1B, ARG1, CARD18, S100A7, GLTP, TMEM45A, IFITM3, KRTDAP, FAM3D, KRT7, PSORS1C2, GJB6, S100A9, SERPINB7, KRT1, DBI, LGALS7, SAA1, LY6D
Column: 41586_2024_7944_MOESM15_ESM.xlsx-7c-Unnamed_0

Paper: PMC11578893
